Paper: PMC6885035
Gene lists read by software from the paper's tables and supplementary files (Rummagene). Names were converted to human gene symbols, whatever the organism studied; row order is not kept.

Column: 11357_2019_Article_100.nxml--Gene
Caption: splicing factor expression in senescent primary human cells of different lineages (Holly et al., 201**3**)  Comparison of splicing factor levels in senescent and non-senescent astrocytesAKAP17AHNRNPA0HNRNPA1HNRNPA2B1HNRNPDHNRNPH3HNRNPKHNRNPMHNRNPUL2IMP3LSM14ALSM2PNISRSF3B1SRSF1SRSF2SRSF3SRSF6TRA2BSRSF7
Genes (10): AQP4 ATM CDKN1A CDKN2A GFAP KL MAPT PSEN2 SLC1A2 TP53

Column: 11357_2019_Article_100.nxml--Splicing_factor
Genes (20): AKAP17A HNRNPA0 HNRNPA1 HNRNPA2B1 HNRNPD HNRNPH3 HNRNPK HNRNPM HNRNPUL2 IMP3 LSM14A LSM2 PNISR SF3B1 SRSF1 SRSF2 SRSF3 SRSF6 SRSF7 TRA2B
